Gene lists read by software from the paper's tables and supplementary files (Rummagene). Names were converted to human gene symbols, whatever the organism studied; row order is not kept.

Genes (28): EIF4EBP1, ERBB4, FGFR1, FLT1, FN1, FZD6, FZD7, GNAI1, GNB2, HCK, HES1, IL6ST, LCP2, MRPS2, MYH10, NAPA, NET1, PPP1CA, PPP4C, RPS6KA1, SEC61A1, SMC3, SOCS3, STRN, SYNJ2, TBL1XR1, UBC, YAP1
Column: Data_Sheet_1.docx-1-Degree
Caption: 30 (16) and GSE116250 (n = 64) (17, 18). The information is shown in **Supplementary Table S1**  Click here for additional data file

Genes (10): FN1, GNB2, HCK, HES1, MRPS21, MYH10, NAPA, NET1, SOCS3, STRN
Column: fcvm-09-890321.nxml--Unnamed_1

Paper: PMC9282674
